Paper: PMC9163377
Gene lists read by software from the paper's tables and supplementary files (Rummagene). Names were converted to human gene symbols, whatever the organism studied; row order is not kept.

Column: Table_6.xlsx-Sheet1-DEG_signatures_of_TAMs
Caption: was performed for seven patients, one section each, and a representative image from patient **6**  DEG signatures of TAMs  Click here for additional data file
Genes (12): A2M, APOC1, APOE, C3, CCL3, CCL3L1, CCL4, CCL4L2, HLA-DMB, IGSF6, OLR1, TREM2

Column: Table_6.xlsx-Sheet1-Unnamed_3
Caption: was performed for seven patients, one section each, and a representative image from patient **6**  DEG signatures of TAMs  Click here for additional data file
Genes (46): ADM, ANGPTL4, ANXA1, APLP2, AREG, CCL20, CD163, CD44, CSTB, CTSB, CTSL, CXCL1, CXCL2, CXCL3, CXCL5, ENO1, EREG, ERO1A, FN1, GLUL, HMOX1, HSP90B1, LDHA, LYVE1, MARCO, MMP19, MRC1, MT1G, PDIA4, PGK1, PKM, PLIN2, PMP22, RNASE1, S100A10, S100A8, S100A9, SDC2, SLC16A10, SLC2A3, TGFBI, THBD, THBS1, TIMP1, VCAN, VIM

Column: Table_6.xlsx-Sheet1-Unnamed_6
Caption: was performed for seven patients, one section each, and a representative image from patient **6**  DEG signatures of TAMs  Click here for additional data file
Genes (62): ASPM, ATAD2, AURKA, BIRC5, CDC20, CDK1, CDKN3, CENPE, CENPF, CENPK, CENPU, CEP55, CKAP2, CKS1B, CLSPN, DEK, DLGAP5, DNMT1, DTYMK, DUT, ESCO2, FAM111A, FAM111B, GMNN, GTSE1, H1-3, H1-4, H2AZ1, H2AZ2, H4C3, HELLS, HMGB1, HMGB2, HMGN2, HMMR, KNL1, MKI67, NASP, NUCKS1, NUSAP1, PCLAF, PCNA, PRR11, PTMA, PTTG1, RAD51AP1, RRM2, SGO2, SMC2, SMC4, SPDL1, STMN1, TACC3, TK1, TMPO, TOP2A, TPX2, TTK, TUBA1B, TUBB, TYMS, UBE2C

Column: Table_6.xlsx-Sheet1-Unnamed_9
Caption: was performed for seven patients, one section each, and a representative image from patient **6**  DEG signatures of TAMs  Click here for additional data file
Genes (53): APOBEC3A, APOL6, CCL5, CCL8, CMPK2, CXCL10, CXCL11, EIF2AK2, EPSTI1, GBP1, GBP4, HERC5, IFI27, IFI35, IFI44, IFI44L, IFI6, IFIH1, IFIT1, IFIT2, IFIT3, IFITM2, IFITM3, IRF7, ISG15, ISG20, LAP3, LY6E, MT2A, MX1, MX2, NEXN, NMI, NT5C3A, NUB1, NUPR1, OAS1, OASL, OLFML3, PSME2, RABGAP1L, RIGI, RNF213, RSAD2, SAMD9, SAMD9L, SERPING1, SP110, STAT1, TNFSF10, TNFSF13B, VAMP5, XAF1
